Source: Rummagene, which extracts columns of genes from supplementary tables. Genes are given as human symbols even where the study used another organism, and not in the table's order.

Genes (103): ABHD13 ACSL3 ACTR1A ACVR2A AEBP2 AGO3 ANKRD17 ANKS1B ARID1A ARMC1 ARMCX1 ATP2B1 ATP7A BRPF3 CDK17 CNOT2 COPS2 CPNE4 CREBZF DCAF12 DDIT4 DUSP2 ECT2 FAM199X FAT1 FBXW7 FGFR2 FOXO3 FOXP1 GPR155 GPR22 GTPBP8 HHEX HLF HMGCS1 HSP90B1 IGF1R IL6ST INPP4A INPP5B JMY KAT6A KMT2C KPNA3 LMO2 MBNL1 METAP1 MMP16 MOSPD1 MPZ MYBL1 MYH10 NDNF NFAT5 NFIA NFIB NLRP3 NUP210 OTUD4 PDE7B PDS5B PHF20L1 PHIP PHKA1 PKNOX1 PKP4 POU2F1 PRDM1 PTBP2 PURB RAB8B RALGPS2 RAP2A RBMS2 RCN2 RDH10 RHOB RNF34 RPS6KB1 RRAS2 SCAF8 SCN2A SCN3A SLC39A1 SMARCD1 SMOC1 SMURF2 SOX11 SP3 SPATA13 SPRED1 SREK1 SRGAP3 SRPK2 STIM1 STK39 SYNCRIP TSHZ3 ULK2 VMP1 WDR43 ZBTB18 ZCCHC14
Column: 12864_2025_11567_MOESM2_ESM.xlsx-target_gene_of_overlape-gene_name

Genes (360): ABAT ABHD13 ABI2 ACSL3 ACTR1A ACTRT3 ACVR2A ADCYAP1 ADD2 AEBP2 AGO3 AIFM1 AKAP1 ANKRD17 ANKS1B APC APOBEC4 ARID1A ARL1 ARMC1 ARMCX1 ARPC5L ATG7 ATL2 ATP10D ATP2B1 ATP7A ATXN7L1 BRINP3 BRMS1L BRPF3 C15orf61 C18orf54 CALML4 CAND1 CARM1 CBLB CCDC149 CCDC85C CCNT2 CCT3 CDK17 CELF2 CELSR2 CEP41 CHUK CLSTN1 CNOT2 COPS2 COPS8 CPEB3 CPNE4 CREBZF CSPG5 CTNNA2 CYTIP DCAF12 DCUN1D3 DDIT4 DNAJB13 DOCK2 DUSP2 E2F1 EBF3 ECT2 EIF1AD EIF4E3 EIF5B ELK4 ELL2 ELP4 EMSY EPB41L2 EPOR EPSTI1 EYA3 FA2H FAM168A FAM199X FAM241A FAT1 FBXL4 FBXO25 FBXO28 FBXO30 FBXW7 FDX2 FGFR2 FHIP2A FNBP1L FOXO1 FOXO3 FOXP1 FPGT-TNNI3K FRMD4A FUBP3 G3BP1 GABPB2 GALNT18 GARRE1 GLUL GON7 GPR155 GPR22 GRAMD4 GTPBP8 GTSF1 HCFC2 HECTD3 HHEX HIPK2 HLF HMGCS1 HNMT HNRNPA1 HSP90B1 IGF1R IL6ST INKA2 INPP4A INPP5B IPCEF1 ITPKB JMY KANSL1L KAT6A KCNMB4 KIF21B KLF12 KLF7 KLF8 KMT2C KPNA1 KPNA3 LACC1 LAYN LHX8 LIF LMO2 LONP2 LRMDA LRP12 LRP8 LRRC40 LYPD6 MAFB MAP1B MAP4 MARCHF3 MBNL1 MBNL3 MEF2D METAP1 MFSD6 MID1IP1 MMP16 MOSPD1 MPZ MSI2 MTMR2 MTSS1 MXD1 MYBL1 MYH10 MYORG NAA50 NCOA1 NDNF NFASC NFAT5 NFIA NFIB NFIC NLE1 NLRP3 NRF1 NUCKS1 NUDT3 NUP210 NUP98 NUTF2 NXF1 OPCML ORC4 OTUD4 PA2G4 PAX6 PCBD2 PCDH12 PCMT1 PDE4D PDE7B PDPK1 PDS5A PDS5B PEX16 PFN2 PGR PHACTR4 PHF19 PHF20L1 PHIP PHKA1 PHKG2 PKNOX1 PKP4 PLAGL2 PLCE1 PLEKHA3 POLR1C POU2F1 POU6F2 PPIP5K2 PPP1R15A PRDM1 PSD3 PSMA5 PTBP2 PTS PURA PURB QTMAN RAB10 RAB22A RAB3IP RAB8B RALGPS2 RAP2A RASSF4 RBBP4 RBMS2 RC3H1 RCN2 RDH10 RELCH RHOB RIMS3 RNASEH2B RNF145 RNF217 RNF34 RNF4 RORB RPS15A RPS6KB1 RRAS2 RUBCNL RUNDC1 RYBP SCAF8 SCARB1 SCN1A SCN2A SCN3A SCN8A SCRN1 SELENOT SEMA5A SEPTIN4 SEPTIN6 SEPTIN8 SERAC1 SESN3 SHOX2 SLC23A2 SLC35F1 SLC37A3 SLC39A1 SLCO1A2 SMARCD1 SMOC1 SMURF2 SNAPC3 SORBS1 SOX11 SOX6 SP1 SP3 SPATA13 SPPL2A SPRED1 SPTB SPTLC2 SREK1 SRGAP3 SRPK2 SRSF10 SSRP1 ST3GAL1 ST3GAL6 ST8SIA3 STIM1 STK39 STX7 STYX SYAP1 SYN1 SYNCRIP TAOK3 TBC1D15 TBC1D17 TBC1D4 TENT4B TENT5A TET3 TIPARP TLE5 TMC5 TMED7 TMSB4Y TNNI3K TNRC6B TOR1B TREML2 TRPV2 TSC22D1 TSHZ3 TSLIG3A TSPAN5 TXLNG UBA2 UBE2W UBXN1 UCP3 UHMK1 ULK2 UQCC1 USP27X USP42 VAV3 VHL VMP1 VPS39 VTI1A WASL WBP1L WDR13 WDR26 WDR43 WDR7 WDR77 YBX2 YPEL1 ZBTB10 ZBTB18 ZBTB4 ZBTB41 ZCCHC14 ZEB1 ZFHX3 ZFP3 ZFX ZFY ZIC1 ZNF395 ZNF507 ZNF706 ZNF839 ZSCAN12 ZZZ3
Column: 12864_2025_11567_MOESM2_ESM.xlsx-TargetScanHuman_8_0-Unnamed_0

Genes (404): AADAT ABCA13 ABCF1 ABHD13 ABL2 ACO1 ACP1 ACP3 ACSL3 ACTR1A ACVR2A ADAMTS20 ADAMTSL2 ADCY1 ADCY7 ADGRB3 ADGRL4 AEBP2 AGFG1 AGO3 AK2 ALCAM ALOX5 ANKRD13C ANKRD17 ANKRD23 ANKRD40 ANKRD61 ANKS1B ANO4 APOLD1 APOOL ARFIP1 ARID1A ARL5A ARMC1 ARMCX1 ARVCF ATP1B1 ATP2B1 ATP2B4 ATP7A BBS4 BCAT1 BET1L BFAR BIN3 BMF BMP2K BRINP1 BRPF3 BRWD1 BTBD1 CACUL1 CAPN6 CARD14 CARF CBFB CBX5 CCDC86 CCL3 CD2AP CD47 CD8A CDH12 CDK17 CEP72 CERS6 CHD9 CHRDL1 CHST11 CLDN11 CLDN18 CLEC9A CLRN1 CNEP1R1 CNOT2 CNST COPS2 COX11 CPEB4 CPNE4 CREBRF CREBZF CRIM1 CRMP1 CRTAM CTSL CUL4B CXCL10 CXXC4 DAG1 DCAF12 DCC DCDC2 DDIT4 DDX17 DENND5B DERL1 DLGAP1 DNAJC21 DOCK7 DUSP10 DUSP2 EAF1 ECT2 EPB41L3 EVA1A EZH1 F3 FAM120C FAM13A FAM199X FAM89A FAT1 FBXO32 FBXO8 FBXW7 FEZ2 FGFR2 FMN2 FOXO3 FOXP1 FRMD3 FRMD8 FSIP1 FUBP1 FUT9 G6PC2 GALNT7 GBP7 GDAP1 GFPT1 GFRAL GK GNS GOSR1 GPM6B GPR155 GPR22 GPR62 GPSM2 GTPBP8 GUCY1A2 GZMB HEG1 HHEX HHIP HLF HMGCS1 HOOK1 HPS1 HS6ST1 HS6ST2 HSP90B1 HSPE1 HYCC1 IFIH1 IGF1R IGF2BP3 IKBIP IL6 IL6ST INHBB INIP INO80D INO80E INPP4A INPP5B INPP5J IREB2 ITPR1 ITSN1 JMY KAT6A KCNK6 KCNMA1 KCTD12 KCTD4 KCTD5 KDM4B KLF1 KLHL1 KLHL14 KLHL5 KMT2C KPNA3 KRTAP6-2 LELP1 LETM1 LIN9 LMO2 LNPK LONRF2 LPAR1 LPXN LRAT LRCH1 LYRM9 MAD2L1 MAGEE1 MAP3K7 MASTL MBIP MBNL1 MCAT MCC MCMBP MECP2 MEF2C METAP1 MFHAS1 MIEF2 MLC1 MMD2 MMGT1 MMP16 MOSPD1 MPHOSPH9 MPZ MRPS25 MTAP MYBL1 MYCBP MYG1 MYH10 NAPEPLD NDNF NEXN NFAT5 NFIA NFIB NHLH2 NIPAL3 NLRP3 NOL7 NPNT NUP210 NXPE3 NYAP2 OLFM1 OSGEPL1 OTUD4 PAFAH1B1 PAK3 PAPOLA PARP9 PASK PAX9 PDE7B PDS5B PEG3 PGGT1B PHF20L1 PHIP PHKA1 PHLPP1 PI4K2A PIK3C2A PIK3R3 PKIG PKN2 PKNOX1 PKP2 PKP4 PLEKHH1 PLG PLXNB1 PNMA2 POLE4 POU2F1 PPP1R9A PRDM1 PRDM2 PRKAR2B PRKCE PSMA6 PTBP2 PTPRCAP PTPRH PURB PURG QKI RAB8B RABGAP1L RALGPS2 RANBP3L RAP2A RASA1 RASGRP3 RBM20 RBMS2 RCN2 RDH10 RELCH RERG RGS2 RHOB RHOF RIMBP3 RIPOR2 RNF34 RNPC3 RPRD1B RPS6KB1 RPUSD2 RRAS2 RRM2 RUBCNL S1PR1 SACK1D SCAF8 SCN2A SCN3A SCYL3 SEC23A SGMS2 SH3BGRL2 SIAH1 SLAMF1 SLBP SLC25A53 SLC39A1 SLC46A2 SLC4A4 SLC7A6 SLC8A1 SLC8A3 SMAD1 SMARCD1 SMIM15 SMOC1 SMURF2 SORBS2 SOX11 SP3 SPAG9 SPATA13 SPRED1 SREK1 SRGAP3 SRPK2 STC2 STEAP2 STEAP3 STIM1 STIM2 STK39 STMN1 SYNCRIP SYNJ2 SYT14 SYTL3 TAFA2 TBC1D16 TCERG1 TENM3 TENT5A TENT5D TGFBR3 THOC2 TMEM106B TMEM168 TMEM178B TMEM196 TMEM229A TMEM64 TMEM87B TMIGD1 TMPRSS11E TNFRSF19 TNFSF15 TNFSF18 TOR1AIP2 TRIM35 TSHZ3 TSPAN7 TTC28 TTI2 TXNRD1 UBE2A UBE2Q2 UBXN2B ULK2 USP37 USP40 USP6NL VIM VMP1 WDR43 WDR82 WWTR1 XCR1 XIAP XKR8 YAE1 YME1L1 ZBTB18 ZCCHC14 ZEB2 ZFP82 ZIC4 ZNF318 ZXDC
Column: 12864_2025_11567_MOESM2_ESM.xlsx-miRDB-Unnamed_6

Paper: PMC12067916
